Paper: PMC4444601
Gene lists read by software from the paper's tables and supplementary files (Rummagene). Names were converted to human gene symbols, whatever the organism studied; row order is not kept.

Column: elife07218s002.xlsx-Sheet3-Supplementary_file_2C_TaqMan_primers_and_probes_for_qRT_PCR_expression_data_of_10_selected_and_3_housekeeping_genes
Caption: by quantitative real time (qRT)-PCR (r = 0.893; p < 2.30E-16) (Figure 2E and **Supplementary file 2A–C**)  A. Microarray expression and qRT-PCR values of 10 selected genes from naive B, classical and atypical MBC from 20 individuals. B. Spearman correlation values of Microarray and qRT‐PCR expression data of 10 selected genes. C. TaqMan primers and probes for qRT‐PCR expression data of 10 selected and 3 housekeeping genes.DOI: http://dx.doi.org/10.7554/eLife.07218.014
Genes (13): ALOX5 CCR7 CD200R1 CR1 CXCR5 FCRL5 FGR IL4R ITGAX KDM5A LILRB2 TRMU UBE4A
